Gene lists read by software from the paper's tables and supplementary files (Rummagene). Names were converted to human gene symbols, whatever the organism studied; row order is not kept.

Genes (11): C12orf57, C2, C3, C4A, C5, C6, C7, C9, CD1A, CD4, SLC25A5
Column: pone.0167726.s008.xlsx-R_data-Sample
Caption: All data and R-scripts of the parasitization experiment are added in the Supplementary Material (**S4 Table**)  Raw data of the parasitization experiment.(XLSX)  Click here for additional data file

Paper: PMC5156416
